Paper: PMC11161513
Source: Rummagene, which extracts columns of genes from supplementary tables. Genes are given as human symbols even where the study used another organism, and not in the table's order.

Column: 41467_2024_49196_MOESM2_ESM.pdf-11-Transcription_factor
Genes (20): MYOD1, KLF4, YY1, MYC, SOX2, MYOCD, SMAD3, RELA, TP53, CTNNB1, HIF1A, RREB1, EZH2, TWIST1, MYCN, CEBPB, STAT3, NFKB1, E2F1, SRF
